Paper: PMC12587007
Gene lists read by software from the paper's tables and supplementary files (Rummagene). Names were converted to human gene symbols, whatever the organism studied; row order is not kept.

Column: fpsyt-16-1675129.nxml-Table_2-Marker
Genes (8): CCL2, CCL20, CCL5, CXCL10, CXCL8, IL17A, IL21, IL22
